Paper: PMC4650817 (part 4 of 4)
Gene lists read by software from the paper's tables and supplementary files (Rummagene). Names were converted to human gene symbols, whatever the organism studied; row order is not kept.

Column: srep10204-s2.xls-Methods_selection_BRCA-Unnamed_4
Caption: Supplementary Information
Genes (48): MUC20, GGT1, ZFP28, KCNH2, RAB3GAP2, ZNF318, TYK2, GPRASP1, TBX3, AKAP17A, USP32, EPPK1, CDC27, FGFR2, BCAT1, SELPLG, HS6ST1, FRG1, ERCC6L2, INTS6, DGKG, ZNF598, FN1, CTNNAL1, SLC4A11, NBPF9, SYT11, VASN, NBPF10, DDX11, MBD1, ESYT1, PACS2, ACP3, VWF, TRPM2, PARP4, WASHC2C, MAZ, DNAH14, ALPK3, SYNE3, TCAF2, FOXA1, GNL3L, SF3B1, DOT1L, CEP128

Column: srep10204-s2.xls-Methods_selection_BRCA-Unnamed_6
Caption: Supplementary Information
Genes (48): AQP7, CLEC6A, BRMS1, EFHD2, CLEC4E, GSTA4, CCNQ, CD74, FUNDC1, ARID3B, GIPC3, GAL, AKR1B1, GGCT, CCDC34, CDKN1B, FIP1L1, CASP6, ANKRD2, GNRH2, DEFB129, BSX, CBLN1, CEP55, COMMD2, ECHDC2, CIMIP2A, BMPR1B, GINS2, AQP12B, FBXO44, CTH, ATP6V0E1, CCL4L2, CCDC159, ANXA13, DNAJB5, GOSR1, GNB3, FAM168A, CAPSL, AMELX, ELOVL3, DNALI1, APOL1, DHRS9, H2BW1, EIF4A2

Column: srep10204-s2.xls-Methods_selection_BRCA-Unnamed_8
Caption: Supplementary Information
Genes (50): ECM2, CTCF, PARD3, UTP14A, GCC1, KLHDC9, SETDB1, SVIL, REPS2, SYNPO, CAPRIN1, RICTOR, RANBP2, SPTBN1, WASHC2C, MAP3K4, GOLGA3, ZDBF2, MYO5A, KLF4, MAP3K20, SASH1, CENPF, MCC, ZNF592, CAP1, HRNR, SLC3A2, ARHGAP32, RREB1, KCNQ1, SLTM, RNF213, HSPA9, ACO1, CNOT12, TTN, USP42, MYCBP2, ULK1, SMG1, MINK1, AHNAK, PLEC, IL4R, RIMS1, NHSL3, ANK3, RERE, NEB

Column: srep10204-s2.xls-Methods_selection_BRCA-Unnamed_10
Caption: Supplementary Information
Genes (48): PTEN, AQP7, CDKN1B, TBX3, STXBP2, MAP3K4, OR2T3, TPRX1, FLG, AOAH, VEZF1, ANK1, HRNR, CBFB, TLR4, SETX, CHD3, PIK3R1, OR5P2, MUC4, ZNF384, RPGR, MAP3K1, PHLDA1, MAP1A, ABCA1, RUNX1, NUDT11, GPRIN2, NCOA3, NR1H2, USP36, SPTA1, MYH10, AP1M2, ATN1, HLA-DRB1, TBL1XR1, CPS1, GIGYF2, KRTAP10-7, WNT7A, CCDC66, SULT1C3, BCL6B, MEF2A, ODF1, FOXA1

Column: srep10204-s2.xls-Methods_selection_BRCA-Unnamed_12
Caption: Supplementary Information
Genes (51): RAF1, BCL2, MAPK1, MLH1, MTOR, VEGFA, PTK2, CREBBP, ABL1, CDK2, TOP2A, RAD50, MSH6, CASP3, IGF1R, TNF, BUB1, MAPK3, MAP2K1, SRC, E2F1, CTNNB1, CDK4, HDAC1, MAPK14, CREB1, BUB1B, APC, CDK1, SMAD2, PARP1, FLNA, LCK, JUN, HIF1A, MRE11, CDKN2A, MSH2, SP1, PRKDC, EGFR, AR, SMAD3, PCNA, CHEK1, RELA, SMAD4, CCNA2, HDAC2, MDM2, BRAF

Column: srep10204-s2.xls-Methods_selection_BRCA-Unnamed_14
Caption: Supplementary Information
Genes (50): SHC1, BCL2L1, LCK, WT1, SIN3A, EGFR, MS4A2, IL2RG, PIK3R1, NFKBIA, JAK1, NGFR, PDGFRB, NR3C1, GAB2, JAK3, AR, PRKCZ, MDM2, CHUK, HSP90AA1, VEGFA, SRC, PTK2, CALM1, EGF, SOS1, IL2RB, IL2, HDAC2, E2F1, IL2RA, SP1, ITGB4, GAB1, UBE3A, PTPN11, IRS1, SMAD3, ITGB3, GRB2, RPS6KB1, PDPK1, HDAC1, RAF1, SP3, RHOA, NFKB1, MAPK8, SMAD2

Column: srep10204-s2.xls-Methods_selection_BRCA-Unnamed_16
Caption: Supplementary Information
Genes (12): RUNX1, PIK3R1, NCOR2, RELN, PTEN, MAP3K1, TLN1, FOXA1, PLCE1, ARID1A, MEF2A, NCOR1

Column: srep10204-s2.xls-Methods_selection_BRCA-Unnamed_18
Caption: Supplementary Information
Genes (49): DNAH12, NINL, RP1L1, SACS, MEF2A, ADGRV1, MYH7, PLCE1, TSC22D1, CUL7, SHROOM4, HLA-DRB1, USP36, ITPKB, FAT1, AQP7, HUWE1, ANKRD36C, CADPS, GOLGA6L2, OTOF, NBEAL1, PRPF31, GRIN2A, COL14A1, COL6A5, VPS13C, ARID1A, PAPPA, MED12, FOXA1, MAP3K1, KRTAP10-7, LAMB4, ITPR1, TBL1XR1, COL6A6, FLNB, SDK2, RPGR, MADD, CECR2, KDM6A, UNC13C, CNTLN, NID1, SCN8A, MGAM, CTCF

Column: srep10204-s2.xls-Methods_selection_BRCA-Unnamed_20
Caption: Supplementary Information
Genes (41): EGFR, MAPK14, TCF7L2, BRAF, KLRG1, ABL1, ERBB3, TCF7L1, ERBIN, CSK, SRC, IGF1R, MDM4, PDE3B, TJP1, PTK2, LCK, FYN, APC, RAF1, ERBB4, GSK3B, INSR, CBLL1, MTOR, MAP3K1, PIK3R1, PTK2B, JAK2, PRKCA, WNK1, MAP2K2, CDK5, MAP2K1, PTK6, IKBKB, CTNNB1, MLST8, MAPK1, RRAS2, MAPK3

Column: srep10204-s2.xls-Methods_selection_OV-This_tab_shows_the_top_50_genes_in_each_method_for_ovarian_cancer_and_how_many_methods_they_can_be_selected
Caption: Supplementary Information
Genes (51): ESR1, FYN, PTK2, MAPK3, SOS1, MYC, CREBBP, STAT1, FBXW7, VAV2, MET, PTCH1, STAT3, CDK2, HIPK1, INSR, ATM, RAF1, NTRK1, LCK, PRKCD, SHC1, PRKDC, GRB2, JAK1, EIF2AK3, QPCT, NCOA3, SRC, FES, ULK4, G6PD, SMAD2, MAP2K1, CDK5, JAK2, PTK2B, RB1, PDGFRB, SP1, JAK3, PRKD3, MAST2, NTRK3, ABL1, TP53, STK10, SMAD3, PRKCQ, JUN, MAP4K3

Column: srep10204-s2.xls-Methods_selection_OV-Unnamed_2
Caption: Supplementary Information
Genes (50): PLCD4, CCAR1, CHD4, MTFMT, PYGM, ARID2, RB1, PCDHGA10, PTPRS, GART, ATP13A1, ADCY1, ATG3, MAST2, CNTNAP1, DCHS1, NF1, DOCK2, PLXNA4, SETD2, SLC4A4, ACE, H1-2, TP53, PCDHGA12, GNAS, SF3A1, UNC5B, G6PD, TAF1, LRBA, FBXW7, PSMC3, MYH3, PPFIA4, ABCA6, FMO5, DNAAF4, MGRN1, F8, PLCB1, ZNF16, SEC63, BRD2, MYH11, SPTAN1, SNED1, DNMT3A, MGAT5, PTPRF

Column: srep10204-s2.xls-Methods_selection_OV-Unnamed_6
Caption: Supplementary Information
Genes (50): TRA2B, FAM167B, NPPB, TKTL1, FAM24A, CREBBP, NEBL, RB1CC1, PSMC3, OR6A2, MARCHF2, RHBG, NXPH2, PSORS1C1, DEFB118, KRTAP5-5, TP53, UBL4B, ZNF706, PDAP1, MRPL42, CETN1, DUSP19, AOC2, ZDHHC12, TRAF1, PAGE2, CXCL8, RB1, RNF157, YOD1, CNGA1, GABRA6, OR52N5, SMARCB1, OR5M11, CBLC, CACNG6, PRPH2, GPX6, DAD1, TAS2R1, PRRG3, H1-2, STUM, ATP6AP1, EFEMP1, RTL6, TSPYL1, BDKRB1

Column: srep10204-s2.xls-Methods_selection_OV-Unnamed_8
Caption: Supplementary Information
Genes (50): DMXL2, UBR5, RBM47, AKAP13, PHF3, PPIG, SMU1, GLI1, TRIOBP, AHNAK, KIF21A, PTPRF, TTN, LRRK2, ARHGAP35, IL4R, ATP2B4, ZNF609, RASGRF2, ASPM, MYPN, MKI67, FLG, MAP4, MAPK8IP3, CHAMP1, KIF24, G6PD, MAML2, UBC, NSMAF, CREBBP, DNER, TANC1, HTATSF1, MTCL1, CAD, ROBO1, CDC27, PRC1, TP53, EPB41, CDC25B, NUP153, TICRR, TOP2A, KNTC1, CIC, SPEN, ZNF354A

Column: srep10204-s2.xls-Methods_selection_OV-Unnamed_10
Caption: Supplementary Information
Genes (50): TFAP2D, EFEMP1, PSMC3, DAD1, OR5D16, DUSP19, FAM24A, GPX6, CSMD3, RB1, ATP6AP1, VSIG2, C9orf72, PPP1R3A, CLEC4F, TBX5, GABRA6, RB1CC1, CHRM3, TP53, SI, NEBL, CPXCR1, CYLC1, CBLN4, OR11G2, SNTG1, EPHA7, SCAMP3, LRFN5, TRAF1, ADGRB3, ARHGEF9, DEFB118, USH2A, TAS2R1, NF1, TMEM132D, SLCO1C1, KRTAP19-4, ZNF706, RIMS4, CNTNAP2, KIF2B, GPR149, PROKR2, STUM, OR6A2, ZNF479, CEACAM7

Column: srep10204-s2.xls-Methods_selection_OV-Unnamed_12
Caption: Supplementary Information
Genes (51): BUB1B, MAP2K1, MAP2K4, RB1, STAT3, CSK, IRAK1, PAK1, FLNA, IGF1R, CHEK1, CREB1, ABL1, INSR, MDM2, SMAD4, PTK2, ERBB3, RAF1, MET, EGFR, MAPK3, ESR1, CHEK2, IKBKB, CHUK, TP53, SP1, FYN, VEGFA, CDK1, ILK, APC, SMAD2, MAPK1, PCNA, BUB1, JAK2, LCK, MTOR, GSK3B, BCL2, JUN, CDK4, CCND1, CDK2, RELA, EP300, SRC, PDGFRB, ATM

Column: srep10204-s2.xls-Methods_selection_OV-Unnamed_14
Caption: Supplementary Information
Genes (50): IL2, IL2RA, KDR, HDAC1, PRKCZ, PTK2, JAK2, SMAD2, LCK, IRS1, EGF, JAK3, GAB2, IL2RB, HRAS, RHOA, GSK3B, PDGFRB, ITGB3, HSP90AA1, SOS1, PDPK1, GRB2, PIK3R2, CASP8, FYN, RAF1, SMAD3, FLT1, GAB1, PTPN11, SMAD4, JAK1, NFKB1, ESR1, MYC, ITGB4, PTPN6, AR, PAK1, PTPN1, SRC, VEGFA, ERBB3, SHC1, RAC1, ITGA6, IL2RG, HIF1A, EGFR

Column: srep10204-s2.xls-Methods_selection_OV-Unnamed_18
Caption: Supplementary Information
Genes (50): ANK2, MYH13, SCN10A, SAMD9L, CHD4, ANK1, ST18, TP53, PLB1, SCN2A, TFAP2D, HUWE1, RPGRIP1, MGA, MYH2, SACS, KCNH7, LRP1, ASXL3, GLI1, FAM120C, L1CAM, HTR2C, TAF1, PODN, STXBP5L, ACACB, ZNF638, CACNA2D1, CYP11B1, VWF, ACTRT1, EPHA3, KDM5C, ADGRE3, COL15A1, CHD6, TRAPPC8, ZFPM2, PCLO, NCAN, F8, SMC1A, SCN1A, ANK3, ATP11C, CNTN1, KIT, THSD7B, GNPAT

Column: srep10204-s2.xls-Methods_selection_OV-Unnamed_20
Caption: Supplementary Information
Genes (39): ERBB3, TJP1, PTK6, PTK2B, KLRG1, MAP2K1, ABL1, WNK1, MDM4, MAP2K2, RAF1, JAK2, SRC, ESR1, IKBKB, LCK, MTOR, INSR, MAPK1, MAP2K4, MAPK14, TCF7L1, TCF7L2, MLST8, EGFR, PDE3B, GSK3B, CBLL1, APC, PRKCA, CDK5, CSK, FYN, ERBB4, MAP3K1, PTK2, MAPK3, IGF1R, ERBIN

Column: srep10204-s2.xls-Common_EC50-Unnamed_1
Caption: Supplementary Information
Genes (50): SMARCA4, ABL1, BRMS1, HNF1A, NFKB1, TYK2, BTK, CREBBP, MAPK8, NCOR2, NCOA3, NCOR1, SMAD4, IRS1, CDKN1B, SHC1, MAPK14, RUNX1, MAP3K4, JUN, JAK2, SMAD3, STAT3, TLR4, AFDN, ERBB3, IL6ST, ARAF, NFKBIA, SP3, PRKCQ, FOXA1, IFNG, E2F1, HDAC1, SMAD2, CDC42BPA, PIK3R1, AR, MAP3K1, SP1, IL2, GRB2, RPS6KB1, PAK1, HDAC2, PIK3CB, ARID1A, HDAC3, PTEN

Column: srep10204-s2.xls-Common_EC50-Unnamed_2
Caption: Supplementary Information
Genes (50): SRC, STK10, STAT1, ESR1, VAV2, PRKD3, RAF1, MET, RB1, FBXW7, MAPK3, PRKCD, JUN, ULK4, PTCH1, PTK2B, STAT3, FES, CREBBP, TP53, ATM, MAP2K1, HIPK1, SMAD3, PRKCQ, ABL1, CDK2, MYC, PTK2, CDK5, LCK, SHC1, PRKDC, SOS1, PDGFRB, G6PD, FYN, JAK2, SP1, NCOA3, SMAD2, INSR, MAP4K3, NTRK1, MAST2, EIF2AK3, JAK1, JAK3, GRB2, NTRK3
